Paper: PMC12315503
Gene lists read by software from the paper's tables and supplementary files (Rummagene). Names were converted to human gene symbols, whatever the organism studied; row order is not kept.

Column: FSB2-35-e21179-s002.pdf-0-Unnamed_1
Genes (49): ADAMTS1, ARC, ATF3, CASP9, CCN1, CCN2, CGA, CITED1, CSRNP1, CTH, DUSP1, EGR1, ELL2, EPHA2, FOSB, FOSL1, GADD45B, GALR2, GEM, GPR3, GPR50, HOMER1, INHBA, JUNB, MAFB, NEU1, NPPC, NR4A1, NR4A2, NR4A3, NTS, OSTN, PCK1, PDE10A, PMAIP1, PTGS2, RGCC, RNASE3, RNF122, SAT1, SERTAD1, SLC6A17, SPRY4, STEAP1, SV2C, TAC1, TFPI2, TNFRSF12A, ZCCHC12

Column: FSB2-35-e21179-s002.pdf-0-Unnamed_4
Genes (41): AOPEP, BRINP3, CFAP263, DACH1, DAPK1, DENND10, DZIP3, EHHADH, GPRIN3, GUCY1A1, HOXA13, HOXA2, IQGAP2, ITGA2, MAP2K6, MAP3K5, MECOM, NCOA2, NFIA, NFIB, NR3C2, NRP1, NUAK1, PLCH1, PLEKHA2, PLEKHG1, PRAMEF11, PRTG, RARB, SACK1B, SEMA3A, SERTAD4, SLITRK5, SOD2, TEX15, TRERF1, VCAN, ZFP14, ZNF430, ZNF608, ZNF708

Column: FSB2-35-e21179-s002.pdf-1-SNORA50C
Genes (33): CA8, CD55, CD68, CEMIP, CHMP1B, CPEB2, DGKK, DUSP5, EMP1, ERRFI1, FOS, GLA, GPAT3, GSTT4, H4C2, KCTD12, MFSD2A, MMP10, MMP13, NDRG1, NEFM, NPTX2, PIM2, PLAUR, PVR, RGL1, SGMS2, TIMP3, TRIB1, TUBB2A, VIP, ZDBF2, ZNF165

Column: FSB2-35-e21179-s002.pdf-1-KBTBD7
Genes (43): ARHGAP28, ASXL3, COLEC12, CTPS2, CYP4F2, CYP4V2, DDIT4, DPH5, DTNA, DUSP19, EPHA7, FLRT3, FOXF2, GPX8, HOXB5, HOXD3, ITGA8, KIT, KLF12, KRABD2, MBOAT1, MBOAT2, MET, PMS2, POGZ, SCN9A, SEMA3D, SLC44A5, SULF2, TBL1XR1, TGFBR3, TMT1A, TNIK, TTF2, UNC5C, USP28, WDHD1, WNT5A, ZMYM3, ZNF362, ZNF611, ZNF827, ZSCAN23

Column: FSB2-35-e21179-s002.pdf-2-SIK1
Genes (33): ACTBL2, AREG, BTG2, C2CD2L, CCDC30, CHGB, CLU, CORO1A, ERVW-1, ETV5, FCGR3B, FOSL2, GNG5, GPRC5A, GSTA3, HBEGF, HSPA5, IER2, JUND, KDM6B, MFSD12, MTNR1B, NFIL3, NRARP, PDIA3, PLK2, PPEF1, RHEBL1, SDC4, SDF2L1, SLCO5A1, TPM4, YRDC

Column: FSB2-35-e21179-s002.pdf-2-YAP1
Genes (42): AMOT, ANKEF1, CAMKK1, CDIN1, CDK14, DOCK11, DPY19L2, DST, EDA2R, EPB41L4A, GPAM, GRB14, HOXB3, IKBKE, KAT6B, KLHL14, KNTC1, LIG3, LRP2, LRRC34, LRRC37B, LYPD1, NDNF, PBX1, PCF11, PGGT1B, PTPN14, RAD51D, RHOBTB1, RNF213, SAMD12, SIM1, SULT1C4, TMT1B, TRMT1L, ZNF19, ZNF429, ZNF462, ZNF585B, ZNF618, ZNF766, ZSCAN30

Column: FSB2-35-e21179-s002.pdf-3-SCARNA10
Genes (41): CALB2, CIMIP7, DNAJC3, EN2, EPOP, ERO1B, FGFRL1, GABRQ, GCH1, GFPT2, H2AC25, HLA-DRA, HNRNPA3, IL6R, ITPKC, JUN, KCTD13, KRTAP19-1, LONRF3, MANF, MED27, MYDGF, NCF1, NEFL, NFKB2, PDIA4, PNP, PNPLA8, RELT, RGS16, SGK1, SLC19A2, STX11, TMED9, TMEM225B, TUBB6, VASN, VDR, WDR47, ZFP36L2, ZSWIM6

Column: FSB2-35-e21179-s002.pdf-3-CCDC121
Genes (40): ADGRB3, ARHGEF6, ATP2B4, C17orf58, CDK6, CEP290, CIT, CROT, DLG3, FAT4, GIN1, GREB1L, HNRNPA1L2, KCTD19, KIF13A, KIF5A, KREMEN1, KRTAP10-4, MAML2, MAOA, MAP4K1, MEIS2, NLRX1, NYNRIN, PDE5A, PLXDC2, PMS1, PRAMEF6, PUS10, RPGRIP1L, SLC24A1, SLC7A2, SMAD6, SPRR1B, TOMM20L, ZFHX4, ZFP62, ZIC2, ZNF512, ZSWIM7

Column: FSB2-35-e21179-s002.pdf-4-MXD1
Genes (23): AREG, ATP1B3, AVPI1, CEMIP2, DKK1, DUSP8, FKBP2, HERPUD1, HEXIM1, HSPA1B, IFFO2, INSIG1, KRTAP9-7, LGALS13, LSR, NIPAL1, OR2L3, PPP1R15A, PSG3, RBP5, SACK1G, SLC3A2, SLC49A4

Column: FSB2-35-e21179-s002.pdf-4-ZADH2
Genes (39): ACTMAP, ADGRL2, ANKRD10, BCOR, BRCA2, BTBD8, C1orf21, CAMK2D, CSH2, DIS3L, DIXDC1, ELMOD1, ELOVL6, EML5, ETNPPL, FMO4, FOXP1, FOXP2, GUCY1B1, HOXC9, IZUMO1R, MLLT3, MSANTD1, NIPA1, NR2F2, PPM1H, RMI1, RUNX1T1, SERPINB4, SPG11, SPRR2F, TET1, TUG1, USP40, VPS39, ZBED8, ZC3H6, ZNF260, ZNF91

Column: FSB2-35-e21179-s002.pdf-5-LOC646778
Genes (24): ARHGEF26, ATP9A, BLTP3A, CABLES1, DHRS3, FAAH2, FRRS1L, GSE1, IFT88, LNP1, MAPDA, MTMR7, PARP4, PCDH7, PREX2, PUS7L, SCRN1, SLC16A9, SMAD9, SWT1, TMEM131L, YTHDC2, ZNF283, ZXDA
